Gene lists read by software from the paper's tables and supplementary files (Rummagene). Names were converted to human gene symbols, whatever the organism studied; row order is not kept.

Genes (31): RBBP5, XPA, TOP2A, TYMS, TNFRSF10A, PRCC, PDGFRA, HOXA9, IGF2, MECOM, CASP3, NOTCH1, DCN, MSH2, IL6, CCNA2, CTNNA1, IGF1, RAP2A, PTK2, TFG, LIG1, IGFBP1, RAD52, FOS, XRCC1, CDC25B, SMARCA4, ETV6, BCL2, MEN1
Column: DataSheet_1.docx-0-Name
Caption: total of 31DEGs were identified (23 upregulated and 8 downregulated genes were listed in **Supplementary Table 1**)  Click here for additional data file

Paper: PMC8630669
